Paper: PMC12708951
Gene lists read by software from the paper's tables and supplementary files (Rummagene). Names were converted to human gene symbols, whatever the organism studied; row order is not kept.

Column: cjh-46-11-1076.nxml-表1-突变基因
Genes (6): BRAF, DIS3, KRAS, NRAS, TENT5C, TP53
